Paper: PMC4349985
Source: Rummagene, which extracts columns of genes from supplementary tables. Genes are given as human symbols even where the study used another organism, and not in the table's order.

Column: zjw658.nxml--Protein
Caption: bearing mutations that were reported to be presented in this particular cell line (60) (**Table II**)  List of MS-identified mutated HLA-I peptides purified from HCT116 cell line. Potential mutation bearing peptide sequences were obtained from (60) and they were added to the UniProt database for MaxQuant search. The mutated positions are marked in boldCHMP7BCL2L13NR1D1RBBP7UQCRB
Genes (5): BCL2L13 CHMP7 NR1D1 RBBP7 UQCRB

Column: supp_M114.042812_mcp.M114.042812-7.xlsx-peptide_intensity_HCC1143-Ensembl_ID
Caption: Supplemental Data
Genes (2234): AARD AARS1 ABCA13 ABCB7 ABCC1 ABCC10 ABCF3 ABHD10 ABHD3 ABI1 ABL1 ABLIM1 ABLIM2 ABTB2 ACAP2 ACIN1 ACLY ACO2 ACOT2 ACOT7 ACOT8 ACOX1 ACOX3 ACSL1 ACTN1 ACTN4 ACTR10 ACTR2 ACTR6 ADAM10 ADAMTS9 ADAR ADCY7 ADGRA3 ADIPOR1 ADIPOR2 ADNP2 AFTPH AGGF1 AGL AGPS AGTPBP1 AHCTF1 AHCYL1 AHNAK AHNAK2 AHR AHSA1 AIFM2 AKAP11 AKAP13 AKAP8L AKIP1 ALAD ALAS1 ALAS2 ALDH16A1 ALDH1A3 ALDH3A2 ALDH9A1 ALDOA ALDOC ALG10 ALG10B ALKBH3 ALPG ALPI ALPL ALPP ALX1 ALX3 ALX4 ALYREF AMBRA1 AMOTL1 AMOTL2 ANAPC7 ANKFY1 ANKHD1 ANKLE2 ANKRD10 ANKRD11 ANKRD12 ANKRD17 ANKRD27 ANKRD52 ANO1 ANXA1 ANXA11 ANXA2 ANXA4 ANXA5 ANXA7 ANXA8 AP1B1 AP1M2 AP2A1 AP2A2 AP2M1 AP3D1 AP5M1 APBB1 APEX2 APLP2 APOBEC3B APPL1 ARAF ARF4 ARFGAP2 ARFGAP3 ARGLU1 ARHGAP17 ARHGAP19 ARHGAP24 ARHGAP32 ARHGAP4 ARHGEF18 ARHGEF2 ARID1A ARIH2 ARL5A ARL5B ARMC8 ARMC9 ARPC2 ARPC3 ARPC4 ARPC4-TTLL3 ARPP19 ARX ASAP2 ASCC2 ASCC3 ASH1L ASH2L ASL ASNS ASNSD1 ASPH ASPM ASPRV1 ASPSCR1 ASS1 ASTN2 ASXL1 ASXL2 ATAD2 ATAD3A ATAD3B ATF7IP ATG7 ATP13A1 ATP5F1E ATP5MC3 ATP5MF ATP5MG ATP5MJ ATP5MK ATP5PB ATP5PO ATP6AP2 ATP6V0A2 ATP6V1A ATP6V1B2 ATP6V1D ATP6V1E1 ATP6V1G1 ATP6V1H ATP8B1 ATP9A ATP9B ATPAF1 ATR ATRIP ATRN ATRX ATXN10 ATXN2 ATXN3 AURKA AZGP1 B2M BAG6 BAX BAZ2A BBS2 BCAR1 BCAS4 BCL2L2-PABPN1 BCL6 BCLAF1 BCOR BCORL1 BICC1 BICD2 BLM BLMH BOD1L1 BOLA2 BOP1 BRAF BRAT1 BRCA1 BRCA2 BRD3 BRD4 BRDT BRIX1 BRSK1 BRSK2 BTBD2 BTF3 BTG1 BUB1B BZW2 C11orf91 C14orf119 C18orf21 C19orf53 C1D C1GALT1C1 C1orf116 C2CD3 C4A C4B C8orf33 CABIN1 CALR CAND1 CAND2 CANX CAPRIN1 CAPZA1 CAPZA2 CARD19 CARD8 CATSPERZ CAV1 CAV2 CAVIN2 CAVIN3 CBFA2T2 CBFB CBS CBX6 CC2D2A CCAR1 CCDC137 CCDC14 CCDC15 CCDC170 CCDC186 CCDC59 CCDC6 CCHCR1 CCNC CCND1 CCNT1 CCNY CCNYL1 CCPG1 CCT2 CCT3 CCT7 CD109 CD14 CD180 CD44 CDC25B CDC42BPB CDC42EP4 CDC45 CDC50A CDC5L CDC7 CDCA2 CDCA7 CDCA7L CDCA8 CDH1 CDH2 CDH3 CDK14 CDK6 CDK9 CDT1 CDV3 CELSR1 CELSR2 CENPB CENPF CENPH CENPI CENPU CENPX CEP112 CEP131 CEP170 CEP192 CEP250 CEP295 CEP43 CEP57 CEP83 CEP89 CETN3 CFAP20 CFAP298 CFAP298-TCP10L CFAP410 CFDP1 CFL1 CFL2 CGN CHAF1A CHAF1B CHCHD2 CHCHD3 CHCHD6 CHD3 CHEK1 CHM CHMP2B CHMP4A CHMP4C CHN1 CHP1 CHPF CHPF2 CHRNA5 CHTF8 CHTOP CIB1 CIRBP CIZ1 CKAP2 CKAP2L CKAP5 CKB CKM CKS1B CKS2 CLASP1 CLCC1 CLINT1 CLIP1 CLK1 CLP1 CLSPN CLTA CLTC CLTCL1 CMTM4 CNN3 CNOT1 CNOT2 CNOT9 CNPPD1 COA8 COG4 COIL COL12A1 COL6A1 COL6A2 COMMD3 COMMD6 COPA COPB2 COPE COPG1 COPG2 COPS3 COPS4 COPS6 COQ3 CORO2A COX14 COX4I1 COX5B COX6C CPAP CPN2 CPNE1 CPNE2 CPQ CPSF1 CRBN CRELD1 CRLF3 CRYBG1 CSDE1 CSE1L CSNK1G1 CSNK1G2 CSNK1G3 CSNK2A1 CSNK2A2 CSTF1 CTBP2 CTDP1 CTNNA1 CTNNA2 CTNNB1 CTNND2 CTR9 CTTN CUL1 CUL2 CUL3 CUL7 CWC22 CWF19L1 CXXC1 CYC1 CYP51A1 CYTH1 CYTH2 DAP3 DAPK3 DBN1 DBNDD2 DBNL DBT DCAF1 DCAF13 DCAF7 DCD DCTN4 DCUN1D4 DDB1 DDHD2 DDOST DDR1 DDRGK1 DDX1 DDX17 DDX18 DDX21 DDX23 DDX24 DDX27 DDX39A DDX39B DDX3X DDX3Y DDX47 DDX5 DDX51 DDX54 DEK DENND4A DENND4C DENND5B DERL2 DERL3 DGAT2 DGCR6 DGCR6L DGKA DHCR24 DHFR DHRS12 DHX15 DHX16 DHX33 DHX38 DHX57 DHX8 DHX9 DIAPH3 DICER1 DIMT1 DIP2A DIP2B DIP2C DIS3 DKC1 DLGAP5 DLL3 DMAC1 DMC1 DMXL1 DNAAF10 DNAJA1 DNAJA3 DNAJB12 DNAJB14 DNAJB6 DNAJC21 DNAJC25 DNAJC9 DNM2 DNM3 DNMT1 DNMT3B DNPH1 DOK3 DPAGT1 DPP7 DPP8 DPP9 DRGX DSC1 DSG2 DSG3 DSP DST DSTN DTX2 DTX3 DTX3L DUS2 DUS3L DUT DYNC1H1 DYNC1I2 DYNLT2B DYRK1A DYRK1B DYSF DZIP3 ECD ECE1 ECE2 ECHS1 ECT2 EDC3 EDEM1 EEF1D EEF1G EEF2 EEF2KMT EFCAB11 EFCAB5 EFTUD2 EGLN2 EHBP1 EHBP1L1 EHD1 EHD2 EHD3 EI24 EID2 EIF2AK1 EIF2B5 EIF2D EIF2S2 EIF3C EIF3CL EIF3D EIF3E EIF3H EIF3I EIF3L EIF4A1 EIF4A2 EIF4A3 EIF4ENIF1 EIF4G1 EIF6 ELK1 ELOA ELOB ELOVL1 ELOVL5 EMC2 EMC3 ENC1 ENDOG ENGASE ENO1 ENO3 ENOSF1 ENSA EPB41 EPB41L1 EPB41L2 EPB41L3 EPB41L4B EPB41L5 EPCAM EPG5 EPHA6 EPHB4 EPRS1 EPS15L1 EPS8 ERCC2 ERCC6 ERF ERG28 ERGIC3 ERLEC1 ESF1 ESPL1 ESRP1 ESRP2 ESS2 ESYT2 ETF1 ETHE1 ETNK1 ETS1 ETS2 ETV3 ETV4 ETV6 ETV7 EVPL EWSR1 EXO1 EXOC5 EXOG EXOSC3 EXOSC8 EZR F11R FABP5 FADS1 FADS2 FAF1 FAF2 FAM111A FAM114A1 FAM124A FAM162A FAM3C FAM86B1 FAM86B2 FANCA FANCD2 FANCG FASN FAT1 FAU FBH1 FBL FBXO21 FBXO32 FBXO38 FBXW11 FCGRT FDPS FGD6 FGFR1OP2 FHDC1 FHIP2A FHIP2B FKBP4 FKBP8 FLII FLNA FLNB FLOT2 FLYWCH2 FMN1 FN3KRP FNBP1L FNBP4 FNIP1 FOSL2 FOXC2 FOXRED2 FRMD6 FUT2 FUT8 FXYD5 FYCO1 G3BP1 GAA GAB2 GAK GALK2 GANAB GAPDH GAS6 GATAD2A GATD3 GBE1 GBF1 GCC1 GCLM GCN1 GGCX GID8 GIPC1 GLTP GMPPA GMPR GMPR2 GMPS GNA11 GNA13 GNA14 GNAI1 GNAI2 GNAI3 GNAO1 GNAQ GNAS GNAT1 GNAT2 GNAT3 GNAZ GNE GNG10 GNG12 GNG4 GNG5 GNL2 GNS GOLGA1 GOLGB1 GOPC GOSR1 GPAA1 GPATCH8 GPN1 GPNMB GPS1 GPS2 GRAMD1A GRB2 GRB7 GRHL1 GRHPR GRIK4 GRSF1 GSS GTF2A2 GTF2B GTF2H2 GTF2H2C GTF3C1 GTF3C3 GTF3C4 GTPBP1 GUCY1B1 GUSB GZF1 H2AC20 H2AC25 H2AC6 H2AC7 H2AJ H2AX H2AZ1 H2AZ2 H3-3A H3-4 H3-5 H4C3 HACD3 HACL1 HACL2 HASPIN HAT1 HAUS2 HAX1 HBP1 HCCS HCFC1 HDAC4 HDAC5 HDAC9 HDGF HDHD2 HDIP1 HEATR1 HEATR5A HECTD1 HELB HELLS HES1 HES4 HHAT HIBCH HIF1A HIF1AN HIGD2A HINFP HINT2 HIVEP2 HK1 HK2 HLA-A HLA-B HLA-C HLA-E HLA-F HLA-G HLTF HM13 HMBOX1 HMBS HMCES HMGB1 HMGN2 HMGN3 HMGN4 HNRNPA0 HNRNPA2B1 HNRNPF HNRNPH1 HNRNPL HNRNPLL HNRNPU HOOK3 HPRT1 HS3ST4 HSDL1 HSP90AA1 HSP90AB1 HSPA1B HSPA2 HSPA4L HSPA5 HSPA6 HSPA8 HSPB1 HSPBP1 HUWE1 HYLS1 HYOU1 IARS2 IDH3G IDI1 IER2 IER3IP1 IER5L IFT172 IFT56 IFT57 IFT81 IGF2BP3 IGFLR1 IHH IK ILF2 ILF3 ILK IMMP2L IMMT INA INF2 ING1 ING4 ING5 INPPL1 INSR INTS11 INTS5 IPO7 IQGAP1 IQSEC1 IRF6 IRS2 IRX2 ISYNA1 ITGA5 ITGA6 ITGAV ITGB1 ITGB2 ITGB4 ITGB5 ITPK1 ITPR3 ITPRID2 ITPRIPL2 JADE1 JADE2 JADE3 JAG2 JUNB KANK1 KANSL1 KANSL2 KARS1 KAT7 KATNIP KCNK17 KCTD5 KDM2A KDM3B KDM5B KDR KHDRBS3 KHK KIAA0319L KIAA1143 KIAA1217 KIAA1586 KIAA1671 KIF11 KIF18B KIF1A KIF1B KIF1C KIF20A KIF20B KIF22 KIF24 KIF2C KIF3B KIF3C KIF4A KIF4B KIF5B KIFC3 KLC1 KLF6 KLF7 KLHDC8B KLHL24 KMO KMT2A KNL1 KPNA1 KPNA3 KPNA5 KPNA6 KPTN KRABD5 KRT18 KRTCAP2 LAMA5 LAMB2 LAMB3 LAMC1 LAMP1 LAMTOR4 LAPTM4B LARP1 LARP4 LAS1L LBHD1 LDHAL6A LGALS3 LIMCH1 LIMS1 LLGL1 LLGL2 LMAN1 LMNA LMNB2 LMO7 LMTK3 LONP2 LPIN2 LPP LRATD2 LRIG1 LRRC42 LRRC45 LRRC8E LSM12 LSM7 LSM8 LSS LTAP1 LY75 LYPLA1 LZTS2 MACF1 MAD1L1 MAFG MAFK MAGED2 MAGT1 MALT1 MANBAL MAP1S MAP3K1 MAP3K5 MAP4K3 MAP4K4 MAP7 MAP7D1 MAP7D3 MAPK14 MAPK8IP1 MAPK8IP2 MARCHF7 MARF1 MARS1 MARS2 MASTL MAU2 MAX MAZ MBD3 MBIP MBTD1 MBTPS1 MBTPS2 MCCC1 MCM10 MCM2 MCM3 MCM3AP MCM4 MCM5 MCM6 MCM7 MCM9 MCRS1 ME1 MED10 MED11 MED12 MED13 MED15 MED23 MED25 MED30 MED6 MEGF8 MEIOC MEMO1 METAP1 METTL2A MEX3B MEX3C MFN1 MFN2 MGA MGAT4B MGAT5 MGAT5B MGP MGST1 MGST3 MICAL1 MICAL2 MICAL3 MICB MICU2 MIS18BP1 MISP MKI67 MKLN1 MKRN1 MLF1 MLF2 MLLT1 MLLT10 MLPH MMP7 MMS19 MOGS MORC2 MORC3 MORF4L1 MORF4L2 MOV10 MPHOSPH6 MPP2 MPV17L2 MRPL14 MRPL17 MRPL2 MRPL20 MRPL24 MRPL27 MRPL41 MRPL47 MRPL51 MRPS12 MRPS18C MRPS25 MRPS26 MRPS35 MRPS7 MRTFA MSH6 MSN MSRB1 MSRB2 MTA1 MTA2 MTA3 MTCL1 MTCL2 MTF2 MTHFD1 MTHFD1L MTHFD2 MTM1 MTMR2 MTMR4 MTOR MTR MTREX MTX1 MUC16 MVP MYADM MYBL2 MYH14 MYH9 MYL12A MYL12B MYL9 MYLK MYO10 MYO1D MYO1E MYO9B MYOF N4BP3 NAA10 NAA11 NAA15 NAA20 NAA25 NAB1 NAB2 NACA NACA2 NACAD NADSYN1 NAE1 NAGA NAGK NAP1L1 NAPRT NASP NAT10 NAV2 NAV3 NBN NCAPD2 NCAPG NCAPG2 NCAPH2 NCKAP1 NCKAP5L NCOA2 NCOR1 NDC80 NDUFA11 NDUFA13 NDUFA8 NDUFB4 NDUFB6 NDUFB7 NDUFB9 NDUFC2 NDUFS2 NECTIN2 NEDD4L NEDD9 NEK7 NEMF NET1 NFAT5 NFE2L1 NFIC NFIX NFKB1 NFS1 NFU1 NFYA NGDN NHERF1 NHP2 NHSL3 NIBAN1 NIN NIP7 NIPA2 NKRF NLE1 NLGN2 NME3 NME4 NMI NNT NONO NOP16 NOP53 NOS3 NOTCH3 NPC1 NPEPPS NPHP3 NPLOC4 NPTXR NPW NR2C1 NR2C2 NRBP1 NSD1 NSD2 NSMCE2 NSMCE3 NSMCE4A NSUN2 NT5C2 NTMT1 NTPCR NUB1 NUDT21 NUDT22 NUDT4 NUDT5 NUDT8 NUF2 NUMA1 NUMB NUMBL NUP107 NUP155 NUP160 NUP188 NUP205 NUP210 NUP35 NUP43 NUP85 NUP88 NUP93 NUP98 NUPR1 NVL OARD1 OAZ1 OBI1 OCIAD2 OGDH OGFOD3 OGFR OGG1 OGT OLA1 OLFM2 OPA1 OPTN ORC1 ORC3 OS9 OSBPL10 OSBPL11 OSBPL2 OTP OTUB1 OTUD7A P4HB PA2G4 PABIR2 PABPC1 PABPC4 PABPN1 PACSIN2 PAFAH2 PALS1 PALS2 PAOX PAPOLG PAQR4 PARD3 PARG PARK7 PATZ1 PBK PBX1 PBX3 PC PCBD1 PCBP1 PCBP2 PCCB PCDH19 PCLAF PCM1 PCMT1 PCNX1 PCYT1A PDCD10 PDCD11 PDCD5 PDCD6 PDCD6IP PDE9A PDGFB PDIA6 PDP1 PDRG1 PDXK PDZD2 PERP PEX10 PEX14 PEX26 PEX3 PFKFB1 PFKFB2 PFKFB3 PGAM5 PGBD5 PGM3 PGS1 PHB1 PHF10 PHIP PHLDA2 PHLDB2 PHLDB3 PHLPP1 PHOX2A PHOX2B PHRF1 PHTF1 PHYH PI4KA PI4KB PIAS1 PIAS3 PICALM PIGS PIH1D1 PIK3C3 PIK3CB PIM1 PIP5K1A PIP5K1C PITPNB PIWIL3 PJA1 PKM PKN3 PKP2 PKP3 PLCE1 PLEC PLEKHB2 PLEKHG3 PLEKHG4 PLEKHM3 PLEKHS1 PLIN2 PLK1 PLK2 PLPP2 PLRG1 PLS1 PLS3 PLSCR1 PLXDC2 PML PMPCB PNLDC1 PNMA1 PNMA2 PNN PNO1 PNPO PNPT1 POLD1 POLDIP3 POLE2 POLK POLR1A POLR1C POLR1E POLR2A POLR2B POLR2J2 POLR2K POLR3B POLR3E POLR3F POLR3K POMGNT1 POMZP3 POP4 POT1 POU6F2 PPHLN1 PPIL2 PPIP5K1 PPL PPM1M PPP1CB PPP1R12A PPP1R14C PPP2R1A PPP2R3A PPP2R3B PPP4C PPP4R1 PPP4R3A PPP6C PPTC7 PRC1 PRDM15 PRDM4 PRDX1 PRDX6 PRELID1 PREPL PRKAA1 PRKAA2 PRKDC PRMT1 PRNP PROSER2 PRPF18 PRPF40A PRPF8 PRR12 PRR5L PRRG2 PRRX1 PRRX2 PSAT1 PSIP1 PSMA1 PSMA3 PSMA7 PSMA8 PSMB2 PSMB5 PSMB6 PSMB7 PSMB9 PSMC1 PSMC2 PSMC4 PSMC6 PSMD1 PSMD12 PSMD13 PSMD14 PSMD2 PSMD7 PSMD8 PSME3 PSME4 PSMG1 PSTPIP2 PTAR1 PTBP3 PTCH1 PTGES2 PTK7 PTP4A1 PTP4A3 PTPN1 PTPN14 PTPN2 PTPN23 PTPRE PTPRK PTTG1 PTTG2 PUF60 PUM2 PUM3 PURB PUS1 PUS3 PUSL1 PXDC1 PXDN PXN PYGB PYGL PYGM QARS1 RAB11A RAB11B RAB25 RAB7A RABEP1 RABGGTA RABIF RAC1 RAC2 RAC3 RACGAP1 RACK1 RAD18 RAD21 RAD51C RAD54L RADX RAE1 RAET1G RAF1 RALBP1 RALY RAMAC RAN RANBP2 RANGAP1 RAPGEF2 RAPGEF6 RAPH1 RARS1 RASA4 RASA4B RASIP1 RASL11B RAX RAX2 RB1 RBL1 RBL2 RBM14 RBM17 RBM28 RBM33 RBM4 RBM45 RBM4B RBM5 RBMX RBMXL1 RC3H2 RCC1 RCL1 RCN1 RCN3 RCOR1 RCOR2 RDH10 RDH11 RDX RECQL REEP3 REEP4 REEP6 REL RER1 RERE REXO5 RFC4 RFC5 RFWD3 RFX7 RFXANK RGP1 RGPD1 RGPD2 RGPD3 RGPD4 RGPD6 RGPD8 RHBDF2 RHEB RHOA RHOB RHOC RIF1 RILPL2 RIN1 RINT1 RIOK1 RIOK3 RIPK2 RIPK4 RIT1 RLF RLIM RMI1 RNF113A RNF139 RNF215 RNF25 RNF40 RNF41 RNGTT RNPEPL1 RPA2 RPAP3 RPF2 RPL10 RPL10A RPL10L RPL11 RPL12 RPL13 RPL13A RPL15 RPL18 RPL18A RPL19 RPL21 RPL22 RPL22L1 RPL23 RPL24 RPL26 RPL26L1 RPL28 RPL29 RPL3 RPL30 RPL32 RPL35 RPL36 RPL36A RPL36A-HNRNPH2 RPL36AL RPL37 RPL37A RPL38 RPL3L RPL4 RPL5 RPL7 RPL7A RPL7L1 RPL8 RPL9 RPN1 RPN2 RPRD1A RPS10 RPS11 RPS14 RPS15 RPS16 RPS19 RPS2 RPS27A RPS28 RPS29 RPS3 RPS4X RPS4Y1 RPS5 RPS6 RPS6KC1 RPS7 RPSA RPTOR RPUSD1 RPUSD2 RRBP1 RRM1 RRM2 RRM2B RRP12 RRP15 RRP36 RSF1 RSRP1 RTBDN RTCB RTKN2 RTL6 RTN3 RTTN RUNX1 RUNX3 RUSC1 RUSF1 RWDD3 RWDD4 S100A16 S100A8 S100A9 S100P SAA1 SAA2 SACS SAFB SALL2 SAMD1 SAMD4B SAMM50 SAP130 SAP18 SAP30 SARS1 SART3 SASH1 SBSN SCAF1 SCAF11 SCAND1 SCAP SCD5 SCFD2 SCHIP1 SCNN1G SCRN1 SCRN2 SCYL1 SCYL2 SDAD1 SDHA SDHC SEC13 SEC14L1 SEC14L2 SEC16A SEC23A SEC23B SEC23IP SEC24A SEC31A SEC61A1 SEC61A2 SEC61G SEC62 SEH1L SEL1L SELENBP1 SEMA4G SEPHS1 SEPHS2 SERF1A SERF2 SERPINB8 SET SETX SF1 SF3A1 SF3A3 SF3B1 SF3B2 SF3B3 SF3B4 SFN SFPQ SGCB SGO2 SGPP2 SGTA SH3BP4 SH3BP5L SH3GLB1 SHARPIN SHC1 SHCBP1 SHMT1 SHMT2 SHOC2 SHOX SHOX2 SHPRH SIAE SIGMAR1 SIK2 SIN3A SIN3B SIPA1L2 SIRT1 SIX1 SIX2 SIX3 SIX6 SKOR2 SLAIN1 SLAIN2 SLC25A14 SLC25A3 SLC25A32 SLC25A39 SLC25A4 SLC25A5 SLC25A51 SLC25A6 SLC28A3 SLC2A1 SLC30A7 SLC35E1 SLC35F5 SLC39A3 SLC3A2 SLC45A1 SLC4A11 SLFN5 SLIRP SLTM SMARCA2 SMARCA4 SMARCA5 SMARCB1 SMARCC1 SMARCD1 SMARCD2 SMC2 SMC3 SMC4 SMC5 SMC6 SMCHD1 SMG1 SMG9 SMIM20 SMIM8 SMNDC1 SMPD4 SND1 SNIP1 SNRNP200 SNRNP35 SNRNP70 SNRPA1 SNRPB SNRPD2 SNRPN SNX1 SNX24 SNX3 SNX30 SNX7 SOCS5 SOCS6 SON SOX11 SOX12 SOX4 SOX9 SP100 SPAG1 SPATS2L SPC25 SPECC1L SPG11 SPHK1 SPINT1 SPINT2 SPNS1 SPOP SPOPL SPRYD3 SPTAN1 SPTBN1 SPTBN2 SPTLC2 SPTY2D1 SREBF1 SREBF2 SRF SRGAP1 SRGAP3 SRP9 SRRM2 SRSF1 SRSF10 SRSF2 SRSF5 SRSF7 SRSF9 SS18 SS18L1 SSB SSR2 SSRP1 SSU72 ST6GALNAC5 ST8SIA6 STAC STAG1 STAG2 STAG3 STAMBPL1 STAP2 STAT2 STAT3 STEEP1 STK17A STK24 STK25 STK26 STK38 STK38L STK4 STOM STRADA STRBP STX18 STXBP1 SULT1A4 SUN2 SUPT16H SUPT4H1 SUPT7L SWAP70 SYCP2 SYF2 SZT2 TACC3 TACSTD2 TAF15 TAF8 TAFA3 TAFA4 TAOK2 TAOK3 TARS2 TASOR2 TAX1BP1 TBC1D9B TBCA TBCC TBCD TBL2 TBL3 TCAF1 TCAF2 TCEA1 TCEA2 TCEA3 TCEAL9 TCHP TCP1 TDRKH TEAD2 TEP1 TERF2IP TFAP2C TFCP2 TFCP2L1 TFR2 TGFB2 TGS1 THAP11 THOC3 TIAM1 TICAM1 TICRR TIMCC TIMM13 TIMM50 TIMM8B TIMMDC1 TJP2 TKT TLE1 TLE2 TLE3 TLE4 TLE5 TLK1 TLK2 TLN1 TM9SF1 TM9SF2 TMC6 TMCO4 TMED10 TMED2 TMEM179B TMEM258 TMEM53 TMEM59 TMEM87B TMEM9B TMOD1 TMPO TMPRSS3 TMX3 TNC TNFRSF1A TNKS TNNT1 TNPO3 TNRC18 TNS1 TNS2 TNS3 TNS4 TOB1 TOB2 TOMM7 TOP1 TOP2A TOPBP1 TOR1A TP73 TPBG TPD52 TPD52L2 TPGS1 TPGS2 TPM1 TPR TPX2 TRA2B TRADD TRAK2 TRAPPC10 TRAPPC2L TRAPPC5 TRAPPC9 TRDMT1 TRIB1 TRIM16 TRIM2 TRIM24 TRIM25 TRIM28 TRIM29 TRIM37 TRIM44 TRIO TRIOBP TRIP10 TRIP12 TRIP13 TRMT1 TRMT11 TRMT112 TRMT13 TRMT5 TRMT6 TROAP TRPS1 TRPT1 TRRAP TSPO TTBK2 TTC21B TTC7A TTF1 TTF2 TTK TTLL12 TTLL4 TTN TUBB TUBB1 TUBB2A TUBB2B TUBB3 TUBB4A TUBB4B TUBB6 TUBB8 TUBB8B TUBG1 TULP4 TWF1 TWF2 TXNL1 TXNRD1 TYK2 U2AF1 U2AF1L4 UBA1 UBA5 UBA6 UBAC2 UBAP2 UBAP2L UBASH3B UBE2J1 UBE2K UBE2M UBE2O UBE2Q1 UBE2S UBE2T UBE2V2 UBP1 UBQLN2 UBR2 UBR3 UBR5 UBXN1 UCHL5 UGGT2 UGT8 UHRF2 ULBP1 ULK1 UNC13D UNC5B UNCX UNG UPF1 UPF2 URB1 URGCP USE1 USP10 USP11 USP14 USP18 USP19 USP22 USP51 UTP11 UTP14A UTP14C UTP15 UTP18 UTP4 UTRN VAPA VARS1 VBP1 VDR VIM VIRMA VMA12 VPS13B VPS13D VPS26A VPS29 VPS39 VPS45 VPS4B VPS50 VPS52 VPS72 VPS8 VRK2 VSTM2L VWA5B2 WAPL WASF2 WASHC2A WASHC4 WBP2 WDFY3 WDR20 WDR26 WDR3 WDR44 WDR47 WDR6 WDR62 WDR70 WDR74 WDR75 WDR76 WDR81 WEE1 WIZ WLS WNK1 WNK2 WRAP53 WRNIP1 WT1 WWC1 XAB2 XIAP XPNPEP3 XRCC5 XRN1 XRN2 YBX1 YBX2 YBX3 YEATS2 YEATS4 YES1 YIF1B YIPF3 YME1L1 YPEL5 YWHAB YWHAG YWHAH YWHAQ YWHAZ ZBED4 ZBTB24 ZBTB38 ZBTB5 ZC3H3 ZCCHC7 ZCRB1 ZER1 ZFHX3 ZFP3 ZFP37 ZFR ZFYVE27 ZMAT3 ZMIZ2 ZMYM3 ZNF106 ZNF121 ZNF133 ZNF134 ZNF14 ZNF143 ZNF146 ZNF169 ZNF197 ZNF207 ZNF213 ZNF214 ZNF234 ZNF239 ZNF24 ZNF248 ZNF26 ZNF268 ZNF281 ZNF285 ZNF300 ZNF33A ZNF33B ZNF346 ZNF383 ZNF397 ZNF432 ZNF436 ZNF441 ZNF460 ZNF462 ZNF496 ZNF497 ZNF507 ZNF530 ZNF565 ZNF567 ZNF579 ZNF605 ZNF614 ZNF620 ZNF627 ZNF628 ZNF664 ZNF7 ZNF703 ZNF706 ZNF747 ZNF76 ZNF777 ZNF791 ZNF805 ZSWIM5

Column: supp_M114.042812_mcp.M114.042812-5.xlsx-peptide_intensity_JY-Ensembl_ID
Caption: Supplemental Data
Genes (2156): AAAS AARS1 ABCB10 ABCB7 ABCF1 ABCF2 ABI2 ABR ACAP1 ACOT13 ACOT8 ACSL1 ACSL3 ACSL4 ACTR10 ACTR2 ADA ADAM15 ADD1 ADD3 ADGRE1 ADIPOR2 ADNP ADNP2 ADRM1 AFF1 AGGF1 AGK AGL AGO3 AGPS AGTPBP1 AHCTF1 AIFM2 AIMP2 AK2 AK6 AKAP10 AKAP13 AKAP17A AKAP9 AKIRIN2 AKNA AKR7A2 AKT2 AKTIP ALDOA ALDOC ALG10 ALG10B ALG8 ALG9 ALPK2 ALYREF AMBRA1 AMFR ANAPC7 ANKH ANKHD1 ANKHD1-EIF4EBP3 ANKLE1 ANKLE2 ANKRA2 ANKRD13A ANKRD17 ANKRD26 ANKRD27 ANKRD50 ANKRD52 ANKRD54 ANKZF1 ANLN ANXA2 AP1B1 AP1G1 AP3D1 AP5M1 AP5Z1 APBB2 API5 APOBEC3B APOBEC3D APOBEC3F APOL1 APOL2 APOL3 APOL6 APPBP2 APPL1 APTX AQR ARAF ARCN1 ARFGAP3 ARFIP1 ARFIP2 ARHGAP10 ARHGAP11A ARHGAP18 ARHGAP19 ARHGAP30 ARHGAP35 ARHGAP42 ARHGAP45 ARHGAP9 ARHGDIB ARHGEF18 ARHGEF3 ARHGEF39 ARHGEF6 ARHGEF7 ARID1A ARID1B ARID2 ARID3A ARID3B ARID4A ARID4B ARK2N ARL17B ARL6 ARL6IP1 ARMC5 ARMC8 ARPC2 ASB8 ASH1L ASH2L ASNS ASPM ASXL2 ATAD2 ATAD5 ATF7IP ATG101 ATG13 ATG4A ATL3 ATP1A1 ATP1A2 ATP1A3 ATP1A4 ATP1B3 ATP2A2 ATP5F1D ATP5MC2 ATP5MG ATP5MGL ATP5PB ATP6AP1 ATP6V0D1 ATP6V1A ATP6V1H ATP7A ATP8A1 ATP8A2 ATR ATRIP ATXN10 ATXN2 ATXN2L AURKAIP1 AURKB AUTS2 AXIN1 B2M B3GNT2 B4GALT1 BABAM2 BAG5 BAHD1 BASP1 BAZ2A BCAP31 BCAS3 BCAS4 BCAT1 BCHE BCKDHA BCL2A1 BCL2L1 BECN1 BFAR BIRC6 BLK BLNK BLOC1S5 BLOC1S6 BLTP2 BLVRB BLZF1 BMI1 BOD1L1 BOP1 BRAT1 BRCC3 BRD10 BRD2 BRD9 BRF1 BRI3BP BRIP1 BRIX1 BSG BTBD1 BTBD2 BTF3 BTF3L4 BTG1 BTG2 BUB1 BUB3 C11orf68 C12orf43 C18orf21 C19orf25 C1D C1GALT1C1 C1QBP C20orf96 C3orf38 C4A C4B C5orf15 CAAP1 CABLES1 CABLES2 CACNB1 CACNB2 CACYBP CAD CALM1 CALM2 CALR CAMK1D CAMKK2 CAND1 CANX CAPN7 CAPN8 CAPRIN1 CARM1 CARMIL1 CARMIL2 CARS2 CAST CAT CBFA2T3 CBFB CBL CBLB CCAR1 CCDC117 CCDC124 CCDC14 CCDC28B CCDC88A CCDC88C CCDC93 CCNA2 CCND2 CCNDBP1 CCNI CCPG1 CCSER1 CCT2 CCT4 CCT5 CCT6A CCT7 CCT8 CCZ1 CCZ1B CD22 CD53 CD70 CD79B CD83 CD96 CDC20 CDC23 CDC27 CDC37 CDC42 CDC5L CDC6 CDC7 CDCA2 CDCA7 CDH17 CDK1 CDK12 CDK13 CDK16 CDK17 CDK18 CDK20 CDK4 CDK5RAP2 CDK5RAP3 CDK7 CDT1 CEBPB CEBPZ CELSR3 CENPE CENPN CEP170 CEP250 CEP295 CEP350 CEP43 CEP55 CEP57 CEP76 CEP97 CERK CETN3 CFAP298 CFAP57 CFL1 CHAMP1 CHCHD2 CHCHD6 CHD7 CHD8 CHID1 CHMP5 CHMP7 CIAO1 CIAO3 CIB1 CIITA CIRBP CIT CIZ1 CKAP5 CKS2 CLASP1 CLIC4 CLIP1 CLK3 CLP1 CLPX CLSPN CLTC CLTCL1 CMAS CMSS1 CNNM3 CNOT1 CNOT11 CNOT9 CNPPD1 COASY COG1 COG4 COG5 COG7 COG8 COL13A1 COL27A1 COL4A5 COMMD10 COP1 COPA COPB1 COPB2 COPE COPG1 COPG2 COPS2 COPS7A COPZ1 COQ2 CORO1C CORO7 CPAP CPNE1 CPNE2 CPSF2 CPSF3 CPTP CREB3L1 CREB3L2 CREBBP CRLF3 CRLS1 CRTC2 CRYZ CSDE1 CSNK1A1 CSNK1A1L CSNK1D CSNK1E CSNK2A1 CSRNP2 CSTF1 CSTF2 CTAGE1 CTBP1 CTBP2 CTC1 CTCF CTDP1 CTDSPL2 CTH CTNNA1 CTNNA2 CTNNB1 CTR9 CUL7 CUX2 CXXC4 CYB5R1 CYBC1 CYP1B1 CYP20A1 CYP51A1 CYTIP DALRD3 DAZAP2 DBF4 DCAF1 DCAF11 DCAF16 DCAF4 DCAF4L1 DCAF6 DCLK2 DCP2 DCPS DCTN1 DCTN2 DCTN3 DDB1 DDIT4 DDOST DDX1 DDX11 DDX20 DDX21 DDX24 DDX27 DDX39A DDX39B DDX3X DDX3Y DDX41 DDX42 DDX49 DDX5 DDX50 DDX51 DDX59 DEDD2 DEGS1 DEK DELE1 DENND11 DENND1C DENND3 DENND4A DENND4B DENND4C DENND6A DEPDC1B DEPP1 DGKH DHCR24 DHFR DHODH DHRS4 DHRS4L2 DHX15 DHX29 DHX30 DHX33 DHX40 DHX57 DHX9 DIAPH3 DIDO1 DIP2A DIP2B DIS3 DKC1 DLC1 DNAAF2 DNAAF5 DNAJA1 DNAJC10 DNM2 DNM3 DNMT1 DNPH1 DOCK10 DOCK11 DOCK2 DOCK4 DOCK7 DOCK8 DOK1 DONSON DOT1L DPCD DPP4 DPYD DPYSL2 DRAP1 DRG1 DRG2 DROSHA DSCC1 DSG2 DST DTL DUSP11 DUSP2 DUSP4 DUSP5 DUT DYM DYRK1A E2F8 EBF2 EBI3 ECH1 ECHDC1 ECHS1 ECPAS ECT2 EDC4 EDEM1 EDEM3 EDRF1 EED EEF1A1 EEF1A2 EEF1D EEF1E1 EEF2 EEF2KMT EEIG1 EEPD1 EFCAB7 EFHD2 EFNA3 EFR3A EHD1 EHD3 EIF1AX EIF1AY EIF2A EIF2AK1 EIF2AK3 EIF2B4 EIF2B5 EIF2D EIF2S3 EIF2S3B EIF3A EIF3B EIF3C EIF3CL EIF3D EIF3F EIF3G EIF4A3 EIF4B EIF4E EIF4G1 EIF4G2 EIF4G3 ELAC2 ELAVL1 ELF1 ELF2 ELF4 ELK3 ELK4 ELMO1 ELMO2 ELOB ELP1 ELP5 EMC1 EMC8 EML3 EMSY ENO1 ENO2 ENO3 EP300 EP400 EPB41L2 EPC1 EPG5 EPHB1 EPRS1 EPS15L1 ERAL1 ERAP1 ERBIN ERCC3 ERCC5 ERI3 ERLIN2 ERP29 ESCO2 ESF1 ESPL1 ESYT2 ETF1 ETFA ETFB ETFRF1 ETS1 ETV5 EVC EWSR1 EXD3 EXO1 EXOC1 EXOC4 EXOC5 EXOC8 EXOSC6 EXOSC7 EYA3 EZR FAHD2A FAHD2B FAM120A FAM193A FAM193B FAM227B FANCF FANCI FANCM FARSA FASN FBXL12 FBXL19 FBXL5 FBXL6 FBXO22 FBXO25 FBXO28 FBXO34 FBXO42 FCMR FDFT1 FDPS FER FERMT3 FGD6 FHIP1B FHIP2B FKBP11 FKBP15 FKBP4 FKBP5 FKBP8 FLCN FLI1 FLII FLNA FLNB FLOT2 FMNL1 FMNL3 FMR1 FNBP1 FNDC3B FOCAD FOXA2 FOXJ2 FOXO1 FRG1 FRMD4A FRMD8 FRRS1 FRYL FSCN1 FTL FTO FURIN FUZ FYTTD1 G3BP1 GADD45A GADD45B GADD45GIP1 GANAB GAPDH GAPVD1 GARS1 GATA3 GATAD2A GCC2 GCLM GCN1 GEMIN4 GEN1 GFI1 GGA1 GHITM GIGYF2 GIMAP6 GLCCI1 GLS GLYR1 GM2A GMDS GMIP GMPPA GNA15 GNAS GNB2 GNB5 GNL2 GNL3 GNPAT GNPNAT1 GNPTAB GOLGA4 GOLGA5 GOLGB1 GPATCH8 GPN1 GRAMD2B GRHPR GRK2 GRWD1 GSPT1 GSTM5 GTF2E2 GTF2H3 GTF3C1 GTF3C2 GTPBP2 GTSE1 GUCY1B1 GZF1 H1-2 H1-3 H1-4 H2AC20 H2AC25 H2AC6 H2AC7 H2AJ H2AX H2BC1 H2BC11 H2BC12 H2BC13 H2BC15 H2BC18 H2BC26 H2BC5 H3-3A H3-5 HADHA HAT1 HAUS6 HAUS8 HAX1 HBS1L HCFC2 HCK HCN2 HDAC1 HDAC10 HDAC2 HDAC3 HDAC4 HDAC5 HDAC9 HDDC3 HDGF HDGFL1 HDLBP HEATR5B HECTD1 HECTD4 HEG1 HELZ HERC1 HERC3 HERC6 HERPUD1 HGH1 HHEX HIF1A HINT1 HIPK1 HIPK2 HLA-A HLA-B HLA-C HLA-DPA1 HLTF HMG20A HMGB1 HMGB2 HMGCS1 HMGXB4 HMMR HNRNPC HNRNPCL1 HNRNPD HNRNPK HNRNPL HNRNPM HNRNPR HNRNPUL1 HNRNPUL2 HOOK3 HOXA1 HPS4 HROB HSD17B4 HSF2 HSP90AA1 HSP90AB1 HSPA1B HSPA2 HSPA4 HSPA5 HSPA8 HSPA9 HSPB1 HTATSF1 HTN3 HTT HUWE1 IARS1 ICAM1 ICE2 IDH1 IDH2 IDI1 IER5L IFI16 IFI27L2 IFIT2 IFIT3 IGBP1 IGF2BP1 IGF2BP3 IGF2R IL12A IL21R IL23A IL27RA IL2RG IL32 IL4I1 ILDR1 ILF2 ILF3 ILRUN IMMT IMPDH2 INCENP INO80D INO80E INPP4A INPP4B INPP5E INPP5F INTS1 INTS11 INTS13 INTS4 INTS5 INTS9 INVS IPO13 IPO4 IPO7 IPO8 IQCB1 IQGAP1 IQGAP2 IQSEC1 IRAG2 IRF2BP2 IRF4 ISCA2 IST1 ITGAX ITGB2 ITGB7 ITPR1 ITPR2 ITPR3 IVD IWS1 JAK2 JAK3 JDP2 JMJD1C JSRP1 JUN KANK2 KARS1 KAT5 KAT7 KAZN KBTBD4 KCNQ5 KCTD10 KCTD20 KCTD7 KDM1A KDM2A KDM2B KDM3A KDM3B KDM5D KIAA0586 KIF15 KIF20B KIF22 KIF24 KIF2A KIF3A KIF5B KIFBP KIFC1 KLC1 KLC4 KLF10 KLHL13 KLHL24 KLHL6 KLHL9 KMT2C KMT2E KNL1 KNOP1 KNSTRN KPNA1 KPNA5 KPNA6 KPNB1 KRIT1 KTN1 KXD1 LAMP1 LAMTOR2 LARP4B LARS1 LAS1L LBR LCP1 LDHB LDLRAP1 LEO1 LETM1 LGALS3 LGMN LHCGR LHX2 LIG1 LIMA1 LIMK1 LLPH LMAN2 LMAN2L LMNA LMNB1 LMO7 LNPK LONP2 LPCAT3 LPIN1 LPXN LRBA LRCH3 LRRC14 LRRC26 LRRC58 LRRC59 LRRC8A LRRC8B LRRC8C LRRC8D LRSAM1 LSP1 LTN1 LY75 LYN LZTR1 MACC1 MACF1 MAD2L2 MADD MAGT1 MALT1 MAN2C1 MAP2K7 MAP3K1 MAP3K13 MAP4 MAP4K1 MAP4K2 MAPK14 MAPKAP1 MAPRE1 MAPRE2 MARCHF7 MARK4 MARS1 MASTL MAT2A MAZ MBNL1 MBNL3 MBOAT7 MCM2 MCM3 MCM3AP MCM4 MCM5 MCM6 MCM7 MCM8 MDH2 MDN1 MED1 MED12 MED12L MED14 MED16 MED21 MED24 MED25 MED30 MEF2C MEF2D MELK METAP2 METTL13 MFN1 MFN2 MFSD12 MGRN1 MGST3 MIA3 MICU2 MIDN MIEF1 MIF MIIP MIS18A MITD1 MKI67 MKRN1 MLF2 MLLT1 MNAT1 MND1 MNT MOB3A MOCS3 MORC1 MORF4L1 MOV10 MPI MPP7 MPRIP MR1 MRPL16 MRPL3 MRPL34 MRPL37 MRPL4 MRPL9 MRPS12 MRPS31 MRTFA MSH2 MSH3 MSH6 MSRB1 MSX1 MTA2 MTBP MTCH1 MTERF1 MTF1 MTHFD2L MTMR1 MTMR6 MTNAP1 MTOR MTPN MTR MTREX MTX1 MUL1 MX1 MX2 MXD1 MXD4 MYBBP1A MYBPC2 MYC MYCBP2 MYD88 MYL10 MYL12A MYL12B MYL9 MYLIP MYO1C MYO1E MYO1G MYO9B MZT1 N4BP3 NAA10 NAA11 NAA20 NADK NAE1 NAMPT NAPRT NARF NASP NAT10 NAXE NBEAL2 NBN NBR1 NCAPD2 NCAPG2 NCDN NCF2 NCKAP1L NCLN NCOA1 NCOA2 NCOA3 NCOA6 NCOR1 NCOR2 NDC80 NDUFA1 NDUFAF4 NDUFB4 NDUFB5 NDUFC2 NDUFC2-KCTD14 NDUFS7 NDUFS8 NEDD1 NEDD4L NEDD9 NELFA NEMF NENF NET1 NF1 NFAT5 NFATC2IP NFE2L1 NFE2L2 NFKB1 NFKB2 NFKBIB NFKBIE NFRKB NFX1 NFYA NFYC NHERF1 NIBAN1 NIP7 NIPAL2 NIPBL NISCH NKRF NLRP1 NLRP11 NMD3 NME1-NME2 NME4 NOC3L NOL11 NOL6 NOL7 NOLC1 NOMO1 NOMO3 NONO NOP16 NOP58 NOTCH1 NPHP3 NPHP4 NPM1 NPRL3 NPY4R NR1D1 NR2C1 NR2C2 NR2F1 NR2F2 NR4A1 NRBP1 NRDC NRF1 NSD2 NSUN2 NSUN3 NTMT1 NUCLEOLIN NUDT4 NUF2 NUMA1 NUP107 NUP133 NUP153 NUP155 NUP188 NUP205 NUP210 NUP35 NUP62 NUP85 NUP93 NUP98 NVL OAS1 OAS3 OASL ODC1 OFD1 OGFOD2 OGT OMA1 OR2T3 ORC3 ORMDL3 OS9 OSGEP P4HA1 P4HB PA2G4 PABPC1 PACSIN2 PAICS PAIP1 PAK1 PAK2 PALB2 PANK2 PANK4 PAPOLA PAPOLB PAQR4 PAQR8 PARD3 PARD6A PARD6G PARN PARP1 PARP10 PARP4 PARP8 PATZ1 PAWR PAX5 PBRM1 PCBP1 PCBP2 PCCB PCDHGA5 PCID2 PCLAF PCM1 PCNA PCNP PDCD4 PDCD6IP PDE1C PDE4A PDE4B PDE4C PDE4D PDIA6 PDK1 PDLIM2 PDLIM5 PDPR PDXDC1 PEX12 PFDN1 PFDN5 PFKFB4 PFN1 PGK1 PGP PHB2 PHF2 PHF20 PHF20L1 PHF23 PHF3 PHF8 PHKA2 PHKB PHKG2 PI4K2A PIEZO2 PIGF PIGK PIGO PIK3AP1 PIK3CD PIK3R1 PIK3R3 PIK3R5 PIKFYVE PILRA PIN1 PKM PKN1 PKN2 PLAA PLCB1 PLCG1 PLCG2 PLCL2 PLD6 PLEKHA2 PLEKHA4 PLIN2 PLK1 PLPBP PLS3 PLXNB2 PMAIP1 PNN PNPLA2 PNRC1 PNRC2 POLA2 POLE2 POLK POLR1B POLR1C POLR1E POLR1F POLR2A POLR2C POLR2G POLR2J2 POLR3E POLR3K POLRMT POP1 POU2AF1 PPAN PPAT PPDPF PPHLN1 PPIA PPIAL4G PPIE PPIF PPIL2 PPIL3 PPM1G PPP1R13B PPP1R13L PPP1R15B PPP1R16B PPP2R1A PPP2R1B PPP2R3C PPP3CA PPP3CB PPP3CC PPP4C PPP4R1 PPP6R3 PPRC1 PRDM15 PRDM4 PRDX1 PREX1 PREX2 PRKAR1A PRKAR1B PRKCD PRKCI PRKCSH PRKD2 PRKDC PRMT1 PRMT2 PRMT2IP PRMT3 PROSER1 PRPF19 PRPF6 PRPF8 PRR12 PRR14 PRR14L PRRC2C PRRT3 PSAT1 PSD4 PSMA1 PSMA4 PSMA5 PSMA6 PSMB4 PSMB5 PSMC1 PSMC3 PSMC5 PSMD1 PSMD13 PSMD14 PSMD2 PSMD3 PSMD4 PSMD8 PSME1 PSME2 PSME3 PSME4 PSMG4 PTBP1 PTBP3 PTK2B PTMA PTOV1 PTPN6 PTTG1 PTTG2 PUM1 PUM2 PWWP2A PWWP3A PYCR2 QKI QRICH1 QSER1 QTRT2 R3HCC1L R3HDM1 RAB11A RAB11FIP1 RAB11FIP4 RAB3GAP1 RAB3GAP2 RAB5A RAB5B RAB5C RAB8A RABGEF1 RABGGTB RAC1 RAC3 RACK1 RAD1 RAD50 RAD51AP1 RAD51D RAD54B RAD9A RADX RALGAPA1 RALGAPB RALY RAN RANBP10 RANBP2 RANBP9 RANGAP1 RAPGEF1 RAPGEF6 RARS1 RASAL3 RASGRP1 RAVER1 RBIS RBL1 RBM14 RBM19 RBM34 RBM38 RBM39 RBM4 RBMX RBMXL1 RBPJ RCCD1 RCOR1 RDX RELA RELB REPIN1 REV1 RFC1 RFTN1 RFX3 RGPD1 RGPD2 RGPD3 RGPD6 RGPD8 RGS1 RGS10 RHBDD2 RHOT2 RIF1 RIN2 RIN3 RINL RIOK1 RIPOR2 RLIG1 RMDN1 RNF10 RNF123 RNF168 RNF187 RNF19A RNF20 RNF213 RNF214 RNF34 RNF38 RNF40 RNF44 RNMT ROBO1 ROCK1 ROCK2 RPA1 RPAP1 RPF1 RPL10A RPL13 RPL18 RPL18A RPL19 RPL22 RPL23 RPL23A RPL28 RPL29 RPL3 RPL31 RPL34 RPL35 RPL36 RPL4 RPL5 RPL6 RPL7 RPL7A RPL9 RPLP0 RPN1 RPN2 RPP30 RPP38 RPRD2 RPS10 RPS11 RPS14 RPS16 RPS17 RPS19BP1 RPS2 RPS3A RPS4X RPS4Y1 RPS6KB1 RPS6KB2 RPS7 RPS8 RPS9 RPTOR RRAGC RRAGD RREB1 RRM1 RRM2 RRP15 RSL1D1 RTKN RTRAF RTTN RUBCN RUNX3 RUSF1 RUVBL1 RUVBL2 RXRA RXRB RXRG S100PBP SAC3D1 SACK1D SAE1 SAMD1 SAMD4B SAMM50 SAP18 SART1 SASH3 SATB2 SBF1 SBNO1 SCAF1 SCAF11 SCAF8 SCAND1 SCARB1 SCFD2 SCOC SCRN1 SCRN2 SDCBP SDF2 SDHAF2 SDR39U1 SEC13 SEC14L1 SEC16A SEC23B SEC23IP SEC24C SEC61A1 SEC61A2 SEC62 SEH1L SEL1L SEMA4A SEMA4C SEMA5A SENP2 SENP7 SEPSECS SERPINH1 SET SF1 SF3A1 SF3B1 SF3B2 SF3B3 SFPQ SFXN2 SGK1 SGSH SH2B2 SH2D3C SH3KBP1 SH3PXD2A SH3TC1 SHC1 SHCBP1 SHKBP1 SHLD1 SHMT1 SHMT2 SHQ1 SHROOM1 SIK2 SIN3A SIPA1L1 SKIC8 SLA2 SLAIN1 SLAIN2 SLC17A9 SLC1A5 SLC23A2 SLC25A3 SLC25A5 SLC26A1 SLC29A1 SLC30A5 SLC30A7 SLC35B2 SLC35H1 SLC37A3 SLC38A10 SLC3A2 SLC46A1 SLC67A1 SLC75A1 SLC7A1 SLX1B SMAP2 SMARCA2 SMARCA4 SMARCA5 SMARCC1 SMARCC2 SMC1A SMC3 SMC4 SMC5 SMC6 SMCR8 SMG1 SMG5 SMG9 SMN1 SMN2 SMNDC1 SMPD4 SMS SMYD3 SMYD4 SNAPC4 SNAPIN SNCA SNRNP200 SNRNP70 SNRPA SNRPB SNRPB2 SNRPC SNRPD2 SNX1 SNX15 SNX17 SON SORL1 SOX4 SOX9 SP110 SP4 SPAG16 SPAG9 SPATA20 SPECC1L SPEN SPG11 SPG21 SPRTN SPTBN1 SPTBN2 SPTBN4 SPTLC1 SQSTM1 SRA1 SRCAP SREBF1 SREBF2 SREK1 SRF SRP14 SRP54 SRP72 SRPRA SRPRB SRRM2 SRSF10 SRSF12 SS18 SS18L1 SSB SSBP2 SSBP3 SSH1 SSH2 SSR3 SSX2IP STAG2 STAM2 STAT1 STAT4 STAT5A STAT5B STAT6 STAU1 STIM1 STIM2 STIP1 STK10 STK33 STMN2 STN1 STRAP STRBP STRN STRN4 STT3A STT3B STX12 STX18 STX4 STXBP2 STXBP3 STXBP4 STXBP6 SUDS3 SUGP2 SUMO2 SUMO3 SUMO4 SUPT16H SUPT5H SUSD3 SUZ12 SYK SYMPK SYNCRIP SYNE2 SYNE3 SYNJ2BP SYVN1 SZT2 TAB1 TACC1 TACC3 TAF1 TAF15 TAF4B TAF6 TAGLN2 TAGLN3 TANK TAOK1 TAOK3 TAPBP TARS1 TASOR TATDN2 TAX1BP1 TBC1D1 TBC1D15 TBC1D22A TBC1D22B TBC1D2B TBC1D5 TBL1X TBL3 TBP TCAF2 TCEA1 TCERG1 TCF12 TCF3 TCF4 TCOF1 TCP1 TEDC1 TENT2 TEP1 TERF2IP TESPA1 TET2 TET3 TEX10 TFAP4 TFR2 TGIF2 TGM5 THADA THAP4 THEMIS2 THG1L TIMCC TIMM23B TIMM50 TIPRL TJP2 TK1 TKT TLK2 TLN1 TLN2 TLR9 TMC8 TMCO6 TMED10 TMED4 TMED9 TMEM106C TMEM131L TMEM177 TMEM200A TMEM214 TMEM258 TMEM268 TMEM38B TMEM43 TMEM67 TMEM70 TMEM9B TMPO TMSB4X TNFAIP2 TNFRSF1B TNIP2 TNKS TNPO1 TNPO2 TNRC18 TNRC6B TOM1 TOMM34 TONSL TOP2A TOPBP1 TOPORS TP53 TP53BP2 TP53INP1 TP63 TPP2 TPR TPRKB TRAIP TRANK1 TRAPPC10 TRAPPC12 TRAPPC2L TRAPPC4 TRAPPC8 TREX1 TRIM22 TRIM24 TRIM28 TRIM35 TRIM37 TRIM38 TRIM56 TRIM65 TRIO TRIP12 TRIP13 TRMT1 TRMT6 TROAP TRPC4AP TRPV2 TRRAP TSEN34 TSFM TSLIG1 TSLIG2 TSLIG3B TSLIG3C TSSC4 TTC14 TTC17 TTC7A TTF2 TTI1 TTK TTL TUBB TUBB2A TUBB2B TUBB4B TUBG1 TUBG2 TUBGCP3 TUBGCP4 TUFM TUT7 TWF2 TXLNA TXN TXNDC11 TXNDC16 TYK2 TYMS TYW1 TYW2 U2SURP UAP1 UBA1 UBA6 UBAP2 UBAP2L UBE2A UBE2D2 UBE2D3 UBE2D4 UBE2S UBE2Z UBE4B UBL4A UBL7 UBLCP1 UBN1 UBQLN1 UBQLN2 UBR4 UBR5 UBTF UBXN1 UBXN7 UCHL5 UFD1 UFSP2 UNC119 UNK UPF1 UPF3B UQCRB UQCRC2 UQCRFS1 URB1 USO1 USP10 USP11 USP15 USP19 USP22 USP30 USP4 USP48 USP51 USP7 USP9X USP9Y UTP11 UTP18 UTRN UXT VAMP1 VAMP2 VARS1 VCF1 VCL VCP VCPIP1 VEGFA VGLL4 VIM VPS13A VPS13B VPS13C VPS16 VPS35 VPS35L VPS39 VPS41 VPS50 VRK3 VWA8 WAC WASHC2A WBP11 WDFY1 WDFY4 WDPCP WDR1 WDR11 WDR3 WDR36 WDR44 WDR76 WDR91 WIPF1 WIZ WNK1 WRN WRNIP1 WTAP XAB2 XIAP XPO1 XPO7 XRCC1 XRCC3 XRCC5 XRN2 XXYLT1 YBX3 YJU2 YJU2B YLPM1 YME1L1 YPEL5 YTHDF2 YWHAB YWHAE YWHAG YWHAZ ZBED1 ZBED4 ZBTB3 ZBTB32 ZBTB7B ZC3H10 ZC3H12D ZC3H4 ZC3H6 ZC3H7A ZC3H8 ZC3HAV1 ZC3HC1 ZER1 ZFAND5 ZFAND6 ZFC3H1 ZFP36L1 ZFP91 ZFR ZFTRAF1 ZGPAT ZMYM2 ZMYND11 ZMYND8 ZNF106 ZNF143 ZNF202 ZNF226 ZNF292 ZNF318 ZNF362 ZNF385C ZNF451 ZNF496 ZNF574 ZNF592 ZNF598 ZNF609 ZNF638 ZNF644 ZNF646 ZNF76 ZNF770 ZNF827 ZNRF1 ZPR1 ZRANB3 ZSCAN2 ZSCAN20 ZSCAN25 ZSCAN5A ZSCAN9 ZSWIM7 ZSWIM8 ZWINT ZXDC
